Paper: PMC11171119
Source: Rummagene, which extracts columns of genes from supplementary tables. Genes are given as human symbols even where the study used another organism, and not in the table's order.

Column: cancers-16-02006.nxml-Table_2-Gene
Genes (40): ACTR1B BPNT1 BRD4 CD1C CEP128 CIITA COL5A1 CYP51A1 DNAAF2 EPHB1 ESRP2 FBXW9 HAPSTR1 ITGA3 ITGA4 ITGA8 KIF5C KPRP MAOB MUC17 MYH10 OGFR OR1S1 PCBP4 PCGF2 PCSK2 PLEKHB2 PPM1F RAB40B RRP36 RTL1 RYR1 SMARCA1 SNX7 SSX2IP TAS1R2 THUMPD2 TMEM266 TSPOAP1 VPS13D

Column: cancers-16-02006.nxml-Table_3-Unnamed_8
Genes (6): CIITA ESRP2 MAOB MUC17 MYH10 PPM1F

Column: cancers-16-02006.nxml-Table_3-Unnamed_9
Genes (5): MUC17 RTL1 SNX7 SSX2IP THUMPD2

Column: cancers-16-02006.nxml-Table_5-Gene
Genes (10): BAP1 BRAF CFDP1 EGFR ITM2B JAK1 NODAL PCSK2 SPATA13 SYT5

Column: cancers-16-02006.nxml-Table_6-Unnamed_12
Genes (5): BRAF ITM2B JAK1 PCSK2 SYT5
